Paper: PMC9945314
Source: Rummagene, which extracts columns of genes from supplementary tables. Genes are given as human symbols even where the study used another organism, and not in the table's order.

Column: Table_2.docx-0-SmC5ar1-Like_specific_binding_proteins
Caption: and SmC5ar1-Like specific binding proteins can be found in the Supplementary Table S1 and **Supplementary Table S2**  Click here for additional data file
Genes (26): PCBP3, MTIF2, MAGED2, KPNA1, BMS1, MRPL22, UQCRFS1, TLN1, EIF2B2, PLOD1, LGALS7, FLG, RPAP3, MYCL, SNRPF, SEPTIN9, CLTCL1, SLC7A5, ASPH, GLUD1, GIGYF2, TMX1, HRNR, USP15, CNOT2, PAK1

Column: Table_1.docx-0-Met-SmC5ar1-Like_specific_binding_proteins
Caption: relevant information of met-SmC5ar1-Like and SmC5ar1-Like specific binding proteins can be found in the **Supplementary Table S1**  Click here for additional data file
Genes (156): TBC1D15, NUP54, FLII, QRICH1, CDK5RAP3, VRK1, NOC2L, ARHGDIA, MRPS9, BLVRB, SART1, NPLOC4, SCAMP3, NAE1, DHRS7B, GPI, TES, PSMA5, DEGS1, RIOX2, SEC13, RPL8, BZW2, MAP4, POLR2C, SPR, SAP18, NUP210, TFCP2, HNRNPA0, YARS2, POLR2E, RPL31, EIF3K, PTPN1, RPL35, CCDC47, RNH1, ENY2, SUCLG1, MOGS, POLA1, DCAF7, SNRPD1, RAE1, PPME1, RPS26, MRPL11, DHX36, GATD3, PMPCB, OXCT1, MRPS14, PGK2, DHX40, CDC42, PLAA, NUP88, DUT, CHCHD3, ACOT9, RPS25, CGGBP1, ARFIP1, RAB10, DAZAP1, ANP32E, CCAR2, NIPSNAP1, TCEA1, PRRC2C, SH3GL1, LARP4, CHORDC1, UCHL5, TOMM22, SMC4, STIM1, BYSL, BSG, HNRNPUL2, MRE11, ATP6V1A, DPM1, KHDRBS3, CNOT1, PLRG1, NT5DC1, RHOT2, C9, PRPSAP2, CC2D1A, PDS5A, HMGB1, TP53, CSTF3, PURA, USP39, RFC1, DDX52, HELLS, LYAR, CYC1, CBX3, NME4, COPS2, SUCLG2, NUP133, NSUN2, VTN, RPL18A, TUBB6, ACOT1, NCAPH, DDX39A, KARS1, AFDN, SCRIB, RPL21, CTNNBL1, KRT8, TOMM34, HNRNPUL1, WDR1, XRN2, TSLIG3B, LRRD1, CYB5R3, NT5DC2, SERPINF2, TSLIG3A, SRP68, PGM1, PSMD4, DDX27, CAPRIN1, CDK2, PUS1, ACACA, ATP5PB, COPB2, CRNN, ACAD9, LMNA, PYGL, SAFB, ACTR1A, DCAF13, LRRC47, SAMHD1, SNU13, HMGB3, NOP2, IDH2, SACM1L, COPS6
